Paper: PMC7413857 (part 2 of 2)
Gene lists read by software from the paper's tables and supplementary files (Rummagene). Names were converted to human gene symbols, whatever the organism studied; row order is not kept.

Column: mmc3.xlsx-A5SS_Age_dependent-Gene_Symbol
Caption: age-, or sex-dependent genes and alternative splicing events are given in Tables S1 and **S2**  Table S2. Differential Splicing Events Summary
Genes (9): CYTH2, DLG4, EFR3A, ITPRID2, NCOR2, STRADA, TVP23C-CDRT4, TXNRD1, WBP1

Column: mmc3.xlsx-A3SS_Brain_region_dependent-Gene_Symbol
Caption: age-, or sex-dependent genes and alternative splicing events are given in Tables S1 and **S2**  Table S2. Differential Splicing Events Summary
Genes (1399): AAAS, ABCA2, ABCA7, ABCB7, ABCB9, ABCC10, ABCC5, ABCC8, ABCD4, ABCF1, ABCF3, ABHD11, ABHD14A-ACY1, ABI1, ABI2, ABTB1, ACAD10, ACAD11, ACAD8, ACADVL, ACIN1, ACOT8, ACTG1, ACY1, ADA, ADAM15, ADAMTS10, ADCK5, ADCY2, ADCY3, ADCY6, ADGRB2, ADGRG1, ADGRL1, ADHFE1, ADSL, AEBP1, AFDN, AGTPBP1, AHDC1, AIRIM, AK1, AK5, AKAP10, ALAD, ALAS1, ALG12, ALG8, ALG9, ALKBH1, ALKBH6, ALS2CL, AMOTL2, AMPD3, AMT, ANAPC15, ANAPC5, ANK3, ANKHD1, ANKHD1-EIF4EBP3, ANKRD10, ANKRD13D, ANKRD17, ANKRD36, ANKRD54, ANKS1B, ANKS3, ANKS6, ANO8, AP1G2, AP5Z1, APBB1, APBB3, APC2, APEH, APH1A, APLP1, APRT, APTX, ARAP1, ARFGAP1, ARFGAP2, ARFIP2, ARHGAP1, ARHGAP5, ARHGEF1, ARHGEF2, ARID1A, ARL16, ARL6IP4, ARMCX2, ARMCX4, ARMH1, ARRB2, ARRDC1, ASB8, ASNS, ASNSD1, ASTN2, ATAD3A, ATF2, ATF6B, ATG16L2, ATG4D, ATP11A, ATP13A1, ATP13A2, ATP6V0A1, ATXN2L, AUP1, AZIN2, B3GALNT1, B4GALNT1, B4GALT3, B4GALT7, B9D1, BACC1, BAP1, BAZ2A, BBS1, BBS2, BBS4, BCLAF1, BCOR, BCS1L, BEND5, BEND7, BEX3, BID, BMAL1, BMP1, BPHL, BRD1, BRD2, BRD7, BRD9, BRF1, BRPF3, BRSK2, BSCL2, BSDC1, BTN2A1, BTN2A2, C16orf89, C1S, C1orf159, C1orf162, C2, C21orf58, C2CD2L, C2CD5, C5orf22, CACNA1A, CACNA1C, CACNA1D, CACNA2D2, CACNB3, CAMK2B, CAMK2D, CAMSAP2, CAMTA2, CAPN10, CAPN3, CAPRIN2, CARM1, CARMIL2, CARMIL3, CARNS1, CARS1, CARS2, CASK, CASP4, CASP9, CAST, CBARP, CBLL1, CBR1, CBX7, CBY1, CC2D1B, CCDC106, CCDC136, CCDC181, CCDC24, CCDC51, CCDC74A, CCDC74B, CCDC78, CCDC90B, CCNDBP1, CCNL2, CCNQ, CCS, CCSAP, CD151, CD163, CD200, CD22, CD34, CD58, CD99, CDC16, CDC27, CDK10, CDK13, CDK18, CDK5RAP2, CDK8, CEACAM19, CELF1, CELF2, CELF3, CELF4, CELF5, CELF6, CENPT, CENPV, CEP131, CEP170, CEP170B, CEP295, CEP57L1, CEP76, CEP85, CERS5, CFAP119, CFAP410, CHCHD6, CHCHD7, CHD2, CHD3, CHD4, CHD8, CHERP, CHFR, CHKB, CHRD, CHTF18, CHTOP, CIART, CIB1, CIC, CIRBP, CIT, CIZ1, CKMT1B, CLASP1, CLASRP, CLCN2, CLDND1, CLINT1, CLK3, CLK4, CLN5, CLN6, CLUH, CMC2, CMTM7, CNBP, CNDP2, CNIH4, CNOT1, CNOT2, CNOT3, CNPY4, CNTN2, CNTROB, COBL, COBLL1, COG2, COL6A2, COMMD4, COPA, COPS3, CORO1B, CORO6, CORO7-PAM16, COX11, CPLANE1, CPNE1, CPSF4, CRTC2, CRYZL1, CSF1, CSTPP1, CTBP2, CTNNB1, CTSA, CTSH, CTU2, CUX1, CWF19L1, CYB561D1, CYB5R1, CYP2D7, CYP2R1, CYTH2, D2HGDH, DAZAP1, DBNL, DCAF11, DCUN1D2, DCXR, DDB2, DDIT3, DDX11, DDX19A, DDX39A, DDX39B, DDX3X, DDX41, DDX55, DECR2, DEF8, DENND10, DENND6B, DEPDC5, DGKA, DGKZ, DHDDS, DHPS, DHRS1, DHX29, DIS3L, DLD, DLG4, DMAP1, DMPK, DMTF1, DMTN, DMXL2, DNAI7, DNAJC10, DNAJC17, DNAJC21, DNAJC4, DNASE1, DNHD1, DNM1, DNMT3A, DNPEP, DOCK10, DOCK9, DPAGT1, DPF1, DPH1, DPH2, DPM1, DPP7, DPY19L3, DPYSL4, DRC11, DRC4, DTX3, DUS1L, DUS3L, DUT, DVL2, DXO, DYNC1I1, DYNC1I2, DYNC2LI1, DYNLRB2, DYRK1A, DYRK1B, DZANK1, ECHDC2, ECI2, EDF1, EFEMP1, EFEMP2, EFHC1, EFNA1, EGFL8, EHMT1, EHMT2, EIF2B2, EIF2B4, EIF3B, EIF4A1, EIF4A2, EIF4ENIF1, EIF4G1, ELAC2, ELF2, ELMO2, ELN, ELOVL1, EMC1, EMC9, EML3, ENAH, ENTPD6, ENTREP3, ENY2, EP400, EPB41L3, EPB41L5, EPHB6, EPN1, EPN2, EPS8L2, ERCC3, ERGIC3, ERI2, ERRFI1, ERVK3-1, ESRRA, ESYT1, EXD2, EXOC7, EXOSC10, EXOSC8, FAAH, FAM131B, FAM133B, FAM13A, FAM13C, FAM149A, FAM156A, FAM193B, FAM219A, FAM219B, FAM234A, FAM24B, FAM3A, FANK1, FASTKD3, FBXL2, FBXL6, FBXO17, FBXW5, FBXW9, FCF1, FCSK, FDXR, FECH, FES, FGF17, FGFR3, FHOD1, FKBP11, FKBP1B, FKBP8, FLYWCH1, FMR1, FN1, FNBP1, FOSL2, FOXP4, FOXRED1, FPGS, FSAF1, FTSJ1, FUBP1, FUS, FUZ, FYRD1, G3BP1, GAA, GABBR1, GALK1, GALT, GARIN5A, GATD1, GCAT, GCC2, GDAP1L1, GFAP, GGA2, GGA3, GGT1, GGT5, GHDC, GIT2, GLI4, GLOD4, GLS2, GLYR1, GMFB, GMPPA, GNAS, GNLY, GON4L, GORASP1, GPAT2, GPATCH4, GPHRA, GPS1, GPSM2, GPSM3, GPT, GRAMD2B, GRIN1, GTF2IRD1, GTPBP3, GUK1, HACE1, HAUS4, HAX1, HCFC1, HDAC10, HDAC7, HDDC3, HEATR3, HECTD1, HERPUD1, HEXD, HIF1A, HIPK2, HLTF, HM13, HMG20B, HNRNPC, HNRNPH1, HNRNPR, HNRNPUL1, HOMER2, HPS3, HPS4, HRAS, HSD11B1L, HSF1, HSF4, HSPBP1, HTRA2, HTT, HYAL3, ICA1, IDH3A, IDH3B, IFFO1, IFRD2, IFT122, IGSF8, IKBKB, IKZF5, IL11RA, IL17RC, ILK, IMMT, IMPA1, IMPDH1, INCA1, ING4, INO80C, INO80E, INPP5K, INTS11, INTS8, INTS9, INTU, IPO4, IRAG1, IRF1, IRF3, IRF7, ISG20, ISOC2, JAKMIP3, JKAMP, KANK1, KANK2, KANSL1, KANSL3, KATNA1, KATNB1, KCNIP2, KCNQ2, KCTD10, KCTD9, KDM1B, KDM2A, KDM5C, KHDC4, KHNYN, KIF17, KIF1B, KIF22, KLC1, KLC2, KLC4, KLHDC4, KLHDC9, KMT2C, KMT5B, KSR1, KYAT1, L3MBTL2, LAMB1, LAMTOR4, LAT, LCN12, LDB2, LDHD, LETM2, LETMD1, LIG1, LIMA1, LIME1, LLGL2, LMBR1L, LMO7, LRBA, LRRC28, LRRC45, LRRC75B, LRWD1, LSM14B, LSM7, LSR, LST1, LTA4H, LTBP4, LTO1, LUC7L3, LY6E, LYPLAL1, MACROH2A1, MAGIX, MAMDC4, MAN1B1, MAN2A2, MAN2C1, MANBAL, MANEAL, MAP2K7, MAP3K12, MAP4K2, MAP4K4, MAP7, MAP7D1, MAP7D2, MAPK10, MAPK8, MAPK8IP3, MAPKBP1, MARF1, MARK1, MARK2, MARK3, MARVELD1, MATN2, MATR3, MBD5, MBD6, MCAM, MDH1B, MECR, MED24, MEF2C, MEGF11, MEIS2, MEIS3, METTL15, METTL17, METTL22, METTL26, METTL3, METTL5, MGAT4B, MGRN1, MIB2, MICALL2, MIGA2, MINK1, MKLN1, MKNK2, MKS1, MLST8, MLX, MLXIPL, MMAB, MMD2, MMP17, MMS19, MOBP, MOCS2, MORF4L1, MORF4L2, MORN1, MOV10, MPDU1, MPDZ, MPI, MPPE1, MPV17, MRE11, MROH8, MRPL55, MRPS22, MRPS34, MSH5, MSI2, MSTO1, MTA1, MTCL1, MTERF4, MTFP1, MTFR1L, MTO1, MTRF1L, MUS81, MUTYH, MVD, MVK, MVP, MX1, MXD1, MXRA8, MYADM, MYL5, MYL7, MYO15B, MYO7A, MYRF, NAA15, NAA40, NAB1, NAE1, NAGK, NAGPA, NAPRT, NAT9, NAXD, NBN, NBPF3, NBPF9, NCAM1, NCAPH2, NCKIPSD, NCLN, NCOA1, NCOA7, NCOR1, NCOR2, NDRG2, NDRG4, NDUFA3, NDUFAF5, NDUFS7, NECAB3, NECAP1, NELFE, NEMF, NEO1, NEURL4, NFASC, NFATC4, NFYC, NICN1, NIT1, NLRX1, NME3, NME6, NOC2L, NOL8, NOLC1, NOP16, NOP2, NPAS2, NPEPPS, NPHP3, NPIPB3, NPL, NPM2, NPRL2, NPTN, NR1H2, NR1H3, NR2C1, NR4A2, NRGN, NSD2, NSFL1C, NSMCE2, NSUN3, NSUN5, NTRK3, NUBP2, NUDT17, NUDT5, NUP88, NXF1, NYAP1, OBSL1, OCEL1, ODF2, OFD1, OGFOD2, OGG1, OPTN, OS9, OSBP2, OSBPL7, OSBPL9, OSGEP, OSGEPL1, P2RX7, P3H3, PAAF1, PABIR2, PABPC1L, PACSIN3, PAF1, PALS1, PAM, PAM16, PANK4, PAQR6, PARP2, PARP6, PARVG, PAXX, PCBP2, PCBP4, PCGF3, PCID2, PCM1, PCMTD2, PCNX2, PCYT1A, PDCD2, PDCD6IP, PDE1B, PDE4DIP, PDHB, PDIA2, PDLIM5, PDLIM7, PDPR, PEG3, PER3, PES1, PFAS, PFDN5, PFKL, PFN2, PGAP2, PGS1, PHC1, PHF1, PHF21A, PHKG2, PHPT1, PHRF1, PHTF1, PHYKPL, PICALM, PIERCE1, PIH1D1, PIK3R2, PILRB, PITRM1, PKD1, PKD2, PKMYT1, PKP4, PLA2G15, PLA2G6, PLCG1, PLD2, PLD3, PLEKHA6, PLEKHB2, PLSCR1, PLXDC1, PLXNB1, PLXNB2, PMM1, PNKP, PNPLA6, PNPLA8, POGZ, POLD1, POLE, POLG, POLK, POLR2J3, POMT2, POMZP3, PON2, POP4, PORCN, POU6F1, PPFIA1, PPFIA2, PPFIA4, PPIL3, PPIP5K1, PPM1J, PPME1, PPOX, PPP1R12A, PPP1R12C, PPP1R21, PPP1R3E, PPP1R9B, PPP3CB, PPP4C, PPP4R1, PPP6R3, PQBP1, PRDM4, PRELID3B, PRKAG1, PRKCB, PRKCSH, PRMT5, PRMT7, PRODH, PRPF3, PRPF31, PRPF40B, PRR5, PRXL2B, PSAP, PSEN2, PSIP1, PSMA3, PSMD2, PSME2, PSMG4, PSPH, PSTPIP1, PTBP2, PTGDS, PTGES2, PTMA, PTOV1, PTPN23, PTPN6, PTPRD, PTPRK, PUM1, PUSL1, PXN, QKI, QPCTL, QTRT1, R3HDM1, RAB34, RAB3IP, RAB4A, RABGGTA, RABL2B, RACK1, RAD23A, RAD9A, RALGDS, RANBP10, RANBP3, RAP1GAP, RASA4, RASGRP2, RASGRP3, RASSF4, RAVER2, RBFOX2, RBFOX3, RBM23, RBM26, RBM33, RBM39, RBM42, RBM5, RBM6, RCE1, REEP2, RELA, REPS1, RER1, RETREG2, REX1BD, REXO1, RFC2, RFXANK, RGL3, RHBDF1, RHBDL3, RHOC, RHOT2, RIC3, RIC8A, RIMS1, RIN1, RIOK1, RIPOR1, RIPOR2, RITA1, RNASET2, RNF10, RNF121, RNF123, RNF126, RNF167, RNF181, RNF19B, RNF216, RNF8, RNH1, RNPC3, RNPEPL1, ROBO1, RPAIN, RPL22L1, RPLP0, RPP21, RPS15, RPS15A, RPS24, RPS6KA4, RPS6KB2, RRP7A, RSRC2, RSRP1, RTCA, RTEL1, RTN2, RUFY3, RUNDC3A, RUSC1, RWDD4, RXRB, S100PBP, SAAL1, SACM1L, SAFB, SAMD14, SAMD4A, SAP30BP, SARM1, SART1, SART3, SCAF4, SCARF1, SCG5, SCLY, SCPEP1, SCRN2, SCYL1, SDAD1, SDF4, SDHA, SEC16A, SEC31B, SECISBP2, SEH1L, SEL1L, SEMA3B, SENP2, SENP6, SERBP1, SERF2, SERHL2, SERPINE2, SERPINF1, SETD4, SETD5, SETD6, SEZ6, SEZ6L, SEZ6L2, SF1, SFPQ, SFXN1, SFXN3, SGSH, SH3BP2, SH3GL3, SH3TC1, SHC1, SHKBP1, SHMT2, SIDT2, SIK3, SIPA1L1, SIRAL1, SIRT2, SIRT3, SIRT6, SKIC2, SKIC8, SLC12A9, SLC13A3, SLC15A4, SLC25A10, SLC25A13, SLC25A29, SLC25A37, SLC25A39, SLC25A40, SLC26A6, SLC27A1, SLC29A2, SLC29A4, SLC2A11, SLC35A2, SLC35B1, SLC35H1, SLC37A3, SLC39A13, SLC44A3, SLC4A3, SLC66A1, SLC75A1, SLC7A8, SLC9A5, SLTM, SMAD7, SMARCA4, SMG7, SMNDC1, SMPD1, SMTN, SMYD2, SMYD5, SNAP23, SNAP91, SNPH, SNRPB, SNRPN, SNX13, SON, SORBS2, SORBS3, SORT1, SPAG5, SPEG, SPIN3, SPOPL, SPPL2B, SREK1, SRP14, SRRM1, SRRT, SRSF10, SRSF5, SSBP2, SSH3, ST3GAL3, ST3GAL4, ST3GAL5, ST6GALNAC4, ST6GALNAC6, STAG3, STAP2, STARD3, STAT2, STAT3, STAU1, STING1, STK25, STK32C, STK36, STK38L, STRADA, STRADB, STRN4, STX1A, STX4, STXBP2, SUGP1, SULT1A2, SULT1A4, SUMO1, SUN1, SUPT20H, SUPT7L, SURF4, SUSD4, SYMPK, SYNE1, SYNGAP1, SYNJ1, SYNRG, SYT1, SYT3, SYT5, SYTL2, TACC2, TAF1C, TAF1D, TANGO2, TARBP2, TASOR, TATDN3, TBC1D16, TBC1D17, TBC1D3, TBC1D31, TBCE, TBCEL, TBL2, TCAIM, TCEA1, TCEA2, TCEAL3, TCF20, TCF25, TCF3, TCF4, TCF7L2, TCOF1, TCTN1, TECR, TEDC1, TELO2, TENT2, TERF2, TEX2, TFDP1, TFE3, THAP3, THBS3, THOC1, THOC2, THRA, TIAL1, TIAM2, TIMM17B, TIMM44, TJAP1, TKT, TM7SF2, TMCC1, TMCO6, TMEM107, TMEM116, TMEM120A, TMEM126A, TMEM134, TMEM141, TMEM161A, TMEM161B, TMEM175, TMEM185A, TMEM191C, TMEM216, TMEM218, TMEM231, TMEM25, TMEM259, TMEM268, TMEM41B, TMEM44, TMEM62, TMEM63B, TMEM91, TMX2, TNFRSF25, TNFSF13, TNIP1, TNK2, TNPO2, TNRC6A, TNRC6C, TNS1, TOE1, TOP3B, TPM1, TPM2, TRAF4, TRAPPC14, TRIM26, TRIM33, TRIM37, TRIM74, TRIM8, TRIP10, TRIQK, TRMT2A, TRMT44, TRMU, TRPC4AP, TRPV2, TRRAP, TSC2, TSEN54, TSLIG1, TSLIG3C, TSNAXIP1, TSPAN5, TSPOAP1, TTC13, TTC31, TTC7B, TTLL3, TTLL4, TTLL7, TTYH1, TUBE1, TUBGCP2, TUBGCP4, TUBGCP5, TUT4, TVP23A, TYROBP, U2AF1L4, UBE2D3, UBE2O, UBE2T, UBE3A, UBL4A, UBR5, UFSP2, UNC45A, UNC50, UNC93B1, UPF3A, URM1, UROD, UROS, USHBP1, USP16, USP19, USP33, USP36, USP39, VARS2, VEGFB, VEZT, VPS26C, VPS28, VPS33B, VPS51, VPS52, VSIG4, VWA5B2, WAC, WASHC3, WDR13, WDR26, WDR45, WDR45B, WDR47, WDR54, WDR75, WDR83, WDR90, WDR91, WFS1, WHAMM, WNK2, WRAP53, WSB1, XAF1, XPNPEP1, XPO5, YJEFN3, YPEL3, YPEL4, YTHDC1, YY1AP1, ZBED11, ZBTB17, ZC3H11A, ZC3H13, ZC3H14, ZCCHC10, ZDHHC1, ZDHHC11, ZDHHC14, ZDHHC16, ZDHHC17, ZDHHC20, ZDHHC6, ZFAND2A, ZFP90, ZFYVE19, ZFYVE21, ZFYVE27, ZGPAT, ZIM2, ZMIZ2, ZMYND8, ZNF106, ZNF133, ZNF213, ZNF226, ZNF24, ZNF286A, ZNF302, ZNF317, ZNF333, ZNF337, ZNF346, ZNF410, ZNF462, ZNF517, ZNF540, ZNF544, ZNF575, ZNF655, ZNF692, ZNF76, ZNF839, ZSWIM8, ZUP1
